Gene lists read by software from the paper's tables and supplementary files (Rummagene). Names were converted to human gene symbols, whatever the organism studied; row order is not kept.

Genes (6): IGF2BP2, MKRN3, EZH2, AZGP1, NCBP2, MRPL47
Column: fgene-11-571403.nxml--ENSG_ID; fgene-11-571403.nxml--Symbol
Caption: 2. The information and the coefficient values of the six genes are shown in **Table 2**  The list of the six RBP genes of the prognostic risk model in SCCHNNCBP2MKRN3MRPL47AZGP1IGF2BP2EZH2

Genes (92): RNASE2, TLR8, KHDC1, KHDC1L, WARS1, IGF2BP3, MAGOHB, RNASE4, EIF2AK2, APOBEC3H, EIF5A2, AFF2, IFIT1, PATL2, IGF2BP2, DHX58, CPEB3, IFIT2, MEX3A, TDRD6, ELAVL2, PIWIL1, AZGP1, EIF4E3, CPEB4, ISG20, EXO1, POLR2H, RUVBL1, MRPL21, PIH1D2, PRIM1, FBXO17, BOP1, DDX60L, PLD6, RNASEH2A, RBM20, EXOSC4, IFIT3, NCBP2, PARP12, RSRC1, RPP25, DDX60, PDCD4, PAIP2B, RPL39L, NOVA1, RNASE10, OAS2, EZH2, IFIH1, SMAD9, MRPL47, SNRPB, NANOS3, DNMT1, TCOF1, MSI1, PRKDC, OAS3, APOBEC2, MOV10L1, PPARGC1A, EEF1A2, PABPC1L, CPSF4L, SPATS2, RNF17, MKRN3, MEX3B, TDRD9, ZFP36, RBM47, DAZL, CAPRIN2, RBM46, IPO9, ADAR, OAS1, DZIP1L, PNLDC1, NSUN7, OASL, BRCA1, RDM1, RBM24, APOBEC3G, RIGI, DNMT3B, DZIP1
Column: Table_4.XLSX-Supplementary_Table_4-92_differentially_expressed_RBP_genes
Caption: downregulated DERBPs (FDR < 0.05 and |logFC| > 1). The DERBPs are listed in **Supplementary Table 4**  Ninety-two differentially expressed RBP genes  Click here for additional data file

Genes (1529): NXF2B, DHX9, TDRD3, DDX24, CSTF2, SMAD3, PPARGC1B, MOV10, CWF19L1, MTG1, PURB, SPOUT1, TDRD7, DDX51, RNPS1, LSM1, DDX10, RPL28, RBM22, CAPRIN2, ERAL1, PPP1R10, POLR2L, MKRN2, RBM44, MYEF2, CPEB1, KHDRBS1, LARP1B, C2orf15, NOL12, RBPMS, MPHOSPH6, CNP, MRPS35, RBM20, MRPL13, GTF2F1, CLASRP, AGFG1, NIP7, TYW5, HNRNPA0, MRPL45, TDRD6, UHMK1, NUP42, ZC3H18, TIPARP, YTHDF1, EIF3A, PIWIL1, UNKL, CALR3, YBX2, EIF3M, SKIC8, DNAJC17, DAZL, PELO, URB2, FASTKD4, BMS1, PRPF31, PPIL3, TARS1, MRPL48, TXNL4B, MBNL2, WARS2, RBFOX2, RIOK2, SAP18, ZCRB1, ADAD2, DIS3L2, BZW2, MRPL39, RBMXL2, TRMT6, GTPBP4, POLR1G, DZIP1, RPLP1, LIN28B, TRIM21, TRMT112, PAN3, PNPT1, XRCC6, TRMT11, ALKBH8, SMAD1, LUZP4, TSLIG3B, HNRNPCL1, POLR2J, ETF1, PTBP1, QKI, RPL6, PTBP3, ALKBH1, RNASE7, CSDE1, LARP1, ENDOU, RANBP6, AFF4, PTRHD1, PRPF38A, LSM2, NOP2, ACIN1, DDX41, SETD7, LENG9, CCNT1, NAF1, ZCCHC17, DDX49, STRAP, DUS2, IFIH1, ABCF1, CSTF3, RBMX2, ZCCHC13, SRBD1, GSPT1, CELF1, TXNL4A, SCAF1, SNRPD2, ENDOV, EEF1B2, EEF1A2, TARDBP, SETD1B, PTCD2, SMN2, RPL14, TLR8, PTGES3, MTERF4, CEBPZ, PYM1, TOP3B, SRFBP1, GCFC2, MRPS7, SLU7, ARHGEF28, CCAR2, EARS2, ADARB2, SF3A2, EIF2B2, RBFOX3, DNTTIP2, TRMT2A, NUDT16L1, DAP3, SNIP1, R3HCC1, RBM24, EIF2S2, KIN, DAZ4, NSUN2, DUSP11, RPL17, MTIF2, RBMY1A1, RPS13, MTO1, SARNP, FARS2, DDX39B, RP9, TENT4A, TRMT61A, FXR2, SUGP1, GPATCH1, SMAD7, MRPS2, HNRNPA1, RPL39L, OAS1, DGCR8, ESS2, CD2BP2, IMP3, HNRNPU, MRPL2, EXOSC5, GFM1, SF3B3, TENT5A, EPRS1, RPS4Y1, SF3A1, RPL13A, FAM120A, EEF2, MSI1, SF1, ZC3H11A, PHAX, NCBP2, FASTK, CCAR1, RRP9, MRPL42, DALRD3, TRUB2, INTS2, ZC3H14, TOE1, SMN1, A1CF, UTP20, PSTK, NUTF2, PAN2, ASCC1, RBMS2, RBM10, CPSF4, EXOSC1, NXF1, TNPO2, APEX1, HEATR1, POP5, FASTKD5, MTIF3, MRPS18B, ZC3H7A, CNOT11, CELF5, TSNAX, DDX4, ATXN2, LUC7L, TEP1, NUDT16, DDX19A, SNU13, R3HCC1L, DEK, UTP23, NUP153, PPP1R8, GEMIN4, THOC1, C11orf68, RBMX, SMG1, RNASE2, FAM120B, ZC3H3, RRP1B, CPSF3, DDX50, SNRPN, AARS2, RPL8, RDM1, GTPBP2, MRPS12, HNRNPR, GEMIN7, IFIT5, CMSS1, NCBP2L, NOL6, RAVER2, GPATCH8, SRSF12, RNASEL, MRPS31, DCAF13, PNO1, HNRNPC, SNRPE, MRPS21, RPL3L, MRPL37, PUS1, SUGP2, PRORP, FARSA, DUS4L, RPL26, AUH, PUS7L, SPATS2L, RNASEH2A, EIF6, EDC4, RRBP1, ENOX2, SRRM2, PAPOLG, WARS1, LAS1L, RTCB, RNF113B, TEX13A, TNRC6C, MRPL21, DZIP1L, FUBP1, SERBP1, HNRNPM, MRPS5, RUVBL2, UPF3A, THOC7, RPL37, MRPL38, ZC3H8, MPHOSPH10, ZFP36, SCAF11, EIF2B3, SNRPC, TDRKH, RBM15B, RNASE13, WDR12, RBMY1E, RPS20, BRIX1, EIF3C, ZNF385A, INTS7, ZNF579, FMR1, CAPRIN1, TRMT10C, RANBP17, RBM33, ZC3HAV1, ZC3H7B, MRPL46, RALYL, TUT4, EXOSC7, TRMT2B, ELAVL1, EIF2A, TARS2, MRPL43, HNRNPAB, IPO11, ZFP36L2, ZNF106, CALR, SUB1, DHX32, RPL22, LARP7, XPO5, RBMY1D, RIDA, GTPBP1, FAU, RTL3, RPS27, ANG, ESRP2, RBM8A, MRPL1, RBBP6, EIF2S3, TRMT10B, RPL10L, MRPL22, RPL23, RBM12B, CSDC2, TTF2, HNRNPA3, RPL11, TRIM25, RPS3A, DHX38, PABPC4L, SNRNP35, ANGEL2, RPP38, GEMIN2, RPP30, U2AF2, CTU1, TFB1M, TAF9, MRPL33, NOP58, EIF2B4, NR0B1, NPM2, POLR2D, GTPBP10, DDX55, ZCCHC14, FXR1, DDX53, MRPS11, NFX1, NXT2, RNGTT, RPL27, POLDIP3, PRP4K, RRP15, TRMT5, INTS6L, MRPL28, DDX39A, SRP68, SNRPA, SRSF10, TSFM, DND1, BARD1, RNASEH2C, TRA2A, MECP2, DENR, WDR3, TRMT1, PUM3, TRMT44, PDE12, FIP1L1, RPUSD1, PABPC1L, XRN1, FCF1, APOBEC3H, TCERG1, MBNL1, EIF3L, DDX52, EIF4E1B, TSLIG3A, RBM6, RPS5, SMG6, DNAAF6, DHX37, RPP21, TIAL1, RBMS1, KHDC1, MRPS30, SAMD4A, SBDS, NXF3, G3BP2, NSUN3, TRMT1L, MATR3, PRPF40A, DZIP3, DIS3, SF3A3, RRP7A, TDRD10, SUPT5H, RNASE9, RPS12, PPARGC1A, POLR2G, TNRC6B, PRPF6, RNASET2, HEXIM2, DHX35, MRPL54, ASH1L, MRPL14, DDX56, EXOSC9, YRDC, C1D, PIWIL2, ELAVL4, CWC27, LRRFIP1, BAZ2B, AZGP1, EIF4E, XPO7, DHX29, NARS2, DDX6, PCBP4, PRPF4, PIN4, YBX3, RPS18, DARS2, YTHDF2, CTIF, DAZ3, PRPF8, DHX58, STRBP, NPM3, PRPF38B, PTRH1, PIWIL3, MKRN1, BZW1, UBAP2, NOL8, UPF2, NOP53, KHDC1L, YARS2, SMAD2, RNASE11, ERN1, PRPF3, ARL6IP4, LSM12, MAZ, ZGPAT, DIS3L, MEX3C, POP1, RC3H1, RRP36, IARS1, DNMT3B, EIF1, NOLC1, YTHDF3, ZNF598, IPO8, EIF5A2, RPUSD4, PABPC3, MRM1, EIF2AK2, EIF2D, RPL7, SNW1, HNRNPA2B1, ALYREF, RPS15, CNOT2, SRSF4, CPSF4L, POLR2K, MAEL, CAVIN1, EMG1, QRSL1, URB1, GPKOW, RPS2, SNRPD1, ILF2, MRPL16, PQBP1, EIF2AK3, RIOK3, FBLL1, DDX1, MRPL58, RBM19, MRPS14, DUS1L, UTP6, ESF1, MRPS9, PARK7, SNRPB, DDX47, RBM47, POLR2B, AFF3, RPS26, MRPS18A, SURF6, PTCD1, SF3B4, SMAD5, MRPL18, TRMT10A, HNRNPF, LUC7L2, DRG2, MRPS17, RTCA, RPL13, DHX33, FTSJ1, EXOSC3, MRPL35, ALKBH5, POP4, RBM46, PAPOLB, PATL2, XRN2, DDX18, PAIP1, NOB1, EXOSC2, TYW1, TSEN15, GEMIN6, METTL2B, CLK2, RPS6, PPWD1, POLR2E, ZNF638, GNL1, CELF6, YTHDC1, TARBP2, RPP25L, SRSF7, TYW2, EWSR1, EED, PHRF1, HNRNPA1L2, RC3H2, GFM2, YBX1, WDR46, RIOK1, NELFE, DHX30, NSUN5, RPUSD2, PUS10, SRPRA, INTS4, MRPL44, RRP1, MRPL17, RPL31, MAGOHB, IGF2BP2, INTS1, TYW3, SRSF3, NSRP1, CLK3, CDK9, RPF2, TBL3, MRPS23, CARHSP1, TSR2, CCDC86, SNRNP48, GEMIN5, DQX1, RBMY1B, DHX15, ATXN2L, BRCA1, RSRC1, CDC40, RSL24D1, THRAP3, EIF3CL, PPIH, DAZAP1, NAA38, EIF2AK4, EXOSC10, TUFM, RBMY1F, PUM2, SUZ12, GATC, PABPC1L2B, MRPL3, ABCE1, PABPN1L, EEF2K, CLK1, ZC3H10, QTRT1, SMG7, CNOT8, MEX3A, AGO4, MRPS27, SF3B6, RNASE4, LSM10, SRP14, WDR5, SARS2, NOVA2, DDX42, RPS27A, RPS4X, KGD4, ADAT2, RBM7, TDRD5, RBM4B, CSTF1, RPL7L1, FYTTD1, LSM4, ERI3, ZC3H12C, CWF19L2, PTGES3L-AARSD1, NANOS2, NOL9, EIF3B, SETX, GRSF1, DDX28, SUPT4H1, ADAT1, RAN, RBM42, SUPT6H, SF3B5, APOBEC3F, TUT1, EFTUD2, MRPS28, XPO1, HNRNPUL2, AEN, STAU2, LARP6, IFIT3, TERT, NOM1, REPIN1, ZNHIT6, DAZ2, GAPDH, EIF4A2, NANOS1, ATXN1, MBNL3, FUS, RRP8, EEF1A1, XPOT, GLE1, TUT7, DDX19B, ZMAT2, ERI2, SRRM1, RBM38, PIH1D1, TSEN2, TDRD1, ISY1, ISG20, CPSF2, FAM120C, NCBP3, ZNF239, IPO13, THUMPD3, XPO4, RPS14, LSM6, DDX43, UPF3B, LSM3, CNOT10, RBM17, SSB, EIF1B, LARP4B, PUM1, IGF2BP3, NOP14, HNRNPLL, NUCLEOLIN, CCNT2, ESRP1, RBM12, INTS11, TLR3, CNOT7, ZFR2, BICC1, TARBP1, HELZ, PRDX1, IGF2BP1, PTRH2, RPL32, RNASE6, MRPL55, RBFOX1, SHQ1, INTS9, HNRNPD, CASC3, POP7, ZCCHC9, SART3, PABPC1, HENMT1, ZCCHC8, EIF2S3B, CWC22, RPSA, RPL7A, CWC15, LONP1, NXF2, RPLP2, DDX54, ADAT3, ZC3H13, RCL1, THOC3, TRMU, AIMP1, PRR3, AKAP8L, RNASE12, RPP14, PCF11, ZC3H6, APOBEC2, RNF17, SRSF9, ELAVL2, ADAR, DHX57, R3HDM2, PRPF40B, MTRF1L, EIF2B1, FDXACB1, MRPL57, RPL36, VARS2, HNRNPL, TENT4B, METTL5, MRPS26, METTL1, MRPS18C, UTP14A, NOCT, PRPF39, CANX, APTX, CMTR1, RPS4Y2, RPL15, THOC2, KAT8, SEPSECS, EIF4B, ZMAT3, TGS1, USP10, PINX1, PRPF18, CPSF7, TFIP11, DIMT1, RPL12, THUMPD2, ZCCHC3, HARS1, RPS8, MRPL4, CLP1, STAU1, KHDRBS3, PRKDC, PSMA1, TST, DNMT1, EIF5, SCAF4, SRSF2, PABPN1, SRSF6, NIFK, DCPS, AFF2, MTFMT, DROSHA, EXOG, AAR2, GPATCH4, MRPL9, SIDT1, MRPL47, CHTOP, PUS7, SRSF11, ZFC3H1, GAR1, IPO7, NYNRIN, SRP9, NANOS3, REXO4, TSN, CPSF1, RARS2, HNRNPDL, WBP4, TPR, HNRNPH2, TIA1, LSM14B, DICER1, CWC25, BCLAF3, MARS2, RNASEH2B, UBA1, EIF1AD, INTS12, NSUN4, HBS1L, RBM3, RPL23A, LUC7L3, SRPK2, CDC5L, CNOT4, EXOSC8, DYNC1H1, PTCD3, RBMS3, NOL7, ERI1, SND1, REXO1, DDX59, ILF3, GRWD1, RBM11, MRPS10, SYMPK, REXO2, MRPL51, MRPS16, PATL1, ABT1, MRPL19, RPL18, HDLBP, RPL4, MRPL30, DXO, CARS1, IFIT2, SNRNP200, RBM28, RBM39, RNASE8, CPEB4, CARS2, ACO1, HELZ2, UTP15, ERN2, EIF3H, MEPCE, SREK1, RPL29, EXOSC6, RBM15, VARS1, CRYZ, MRPL49, EIF4A3, RPS19, SRSF8, SF3B2, UTP18, SMAD6, PDCD11, RPL37A, NUDT21, MRPS24, DDX31, SUPV3L1, TDRD15, KRR1, HNRNPUL1, RPS17, RNPC3, TRDMT1, INTS5, RPS28, LSM11, GTPBP3, POLR2F, MRPL53, EIF4ENIF1, SNRNP70, SECISBP2L, SON, DHX36, FTO, TRA2B, TFB2M, RPL38, PARP12, GUF1, THOC5, APOBEC4, ZC3H12B, PA2G4, NOL10, SYNCRIP, METTL25B, RPUSD3, AARSD1, SWT1, UNK, NOP56, ZC3H4, EIF5B, ATXN1L, UTP11, MRPS15, MARF1, RPL26L1, FASTKD3, NOP9, FUBP3, TRIT1, IPO5, API5, CPEB2, DNAAF2, MRPL36, PSPC1, BCDIN3D, RSL1D1, PPRC1, RIGI, LRRC47, SNRNP27, MRPL12, EIF2S1, RBM4, WDR83, SRA1, CLK4, PNLDC1, HABP4, MRPL20, RPL41, LIN28A, GNL3, DNAJC21, FBXO17, PCBP3, RBM45, EDC3, IPO9, SRRM3, DDX3X, RPL30, N4BP1, KHDRBS2, PPAN, TARS3, U2AF1, GSPT2, DHX40, ZCCHC24, SNRNP25, RBMXL1, SSU72, YTHDC2, KHNYN, DARS1, PARN, ZFP36L1, RPS15A, UTP14C, RPL19, SRSF1, STN1, RBM5, CDK5RAP1, DYNLL1, BYSL, RPS25, SMAD9, LARS1, EIF1AX, SRSF5, RBM25, METTL2A, LSG1, SRRM4, YARS1, INTS8, IMP4, RPL34, TSR3, EIF3E, USB1, AKAP17A, EIF3K, EXOSC4, THUMPD1, PRKRA, CNOT1, MEX3B, LARP4, RUVBL1, XPO6, PABPC5, RPS16, CNOT6, SRP19, RPL9, RPL35, CPSF6, TDRD9, OAS2, DBR1, DDX60L, RAE1, BAZ2A, PNRC2, ZRANB2, RBM48, RPS11, RAMAC, INTS6, DDX60, ENDOG, MRPL50, CIRBP, NMD3, SECISBP2, SAMHD1, C1QBP, RPL3, ZNF346, DCP1A, EEF1E1, NARS1, MRPS25, MRPL10, PLD6, ZC3H12D, RNASEK, CNOT6L, RBM26, RPS23, EIF4E3, PEG10, PCBP1, HTATSF1, ZC3H15, ZFR, PTBP2, DCP2, MTRFR, CACTIN, TEFM, U2AF1L4, RPS21, RBM14, RNASE1, JAKMIP1, FARSB, AGO3, PUSL1, SMG5, POLR2J2, HEXIM1, PABPC4, RPS19BP1, CELF4, SKIC2, SLIRP, GNL2, IPO4, RPS10, ANKRD17, RBM43, ADARB1, FASTKD2, TRNAU1AP, DDX25, MSL3, ZC3H12A, RPL5, ZC3HAV1L, RPS3, SAMD4B, DKC1, GTF3A, THG1L, RANBP2, RTF1, SNRNP40, CMTR2, L1TD1, NOC4L, RNASE3, PUS3, KHSRP, SRRT, RPL36AL, DHX8, TOP1, U2SURP, SMNDC1, MRPL11, RPP40, RPS27L, IFIT1, SYF2, PARP4, ENOX1, FRG1, EIF4G2, DDX3Y, DDX27, NONO, TNPO1, CNOT3, RBM34, DDX46, ZCCHC7, CPEB3, PURA, DDX5, AFF1, PUF60, UPF1, USP39, FTSJ3, LSM7, LARS2, MRM3, IFIT1B, WRAP53, OAS3, LRRFIP2, PURG, NOC3L, GATB, TNRC6A, FASTKD1, PAIP2B, PARS2, UBA52, INTS3, DUS3L, RBM27, RPL35A, ISG20L2, UBTF, MEX3D, KPNB1, PNN, PSIP1, DRG1, BUD13, EIF3J, MRPL41, SETD1A, IGHMBP2, POLR2I, ELAC2, TSR1, WDR4, SART1, PWP2, POLRMT, MTPAP, RBMY1J, RBM18, MSI2, EZH2, PIWIL4, TRMT13, NSUN7, SAFB2, MTRF1, EBNA1BP2, NCBP1, AQR, MRPL34, ELAC1, TSEN54, WDR43, TLR7, CNBP, SF3B1, APOBEC1, EIF5A, FBL, R3HDM1, EIF4A1, MRPS22, SPATS2, BOP1, LCMT2, MRPL40, TNPO3, NSA2, DDX21, POLR2H, DCP1B, AKAP8, CCDC59, LSM5, TSLIG3C, RNH1, URM1, MVP, ANGEL1, KARS1, POLR2J3, SLBP, ZNF473, SMAD4, NHP2, TRMT61B, EEF1D, PSMA6, MRPL24, SNRPB2, SNRPF, PDCD7, DHX16, PAPOLA, HARS2, NXT1, MAGOH, MAK16, RPL39, RBPMS2, TRPT1, RNMT, PIH1D2, RBM23, NOC2L, MRTO4, TRIM71, NUFIP2, THOC6, DHX34, PCBP2, ZNF622, MTHFSD, MOV10L1, IARS2, ZMAT5, CELF2, RPP25, SNRPA1, RPS7, OASL, CELF3, MTREX, NOL3, EXO1, ADAD1, BOLL, TENT2, RPL24, NUFIP1, NOA1, AGO2, SFPQ, EEF1AKMT2, QTRT2, PLRG1, EIF4E2, METTL14, DAZ1, DDX23, NOP16, UTP3, PES1, PARP1, NPM1, MIF4GD, RPL10, MRPL32, PRPF19, TFAM, DDX17, ZCCHC2, RNF113A, TDRD12, MCTS1, RPS9, EIF4H, SPEN, INTS10, LRPPRC, RPF1, NOVA1, POLR1E, AIMP2, PDCD4, MKRN3, MRPL15, DDX20, ZC3HC1, ZNF326, ZNF768, TRUB1, IREB2, RALY, RRS1, EIF3G, SNRPD3, WDR36, RPS29, RPL22L1, CNOT9, POLR2A, TSEN34, HNRNPH1, AKAP1, EIF2B5, SLC4A1AP, HINT3, EEFSEC, TCOF1, SNUPN, MRPL27, EEF1G, ZRSR2, ELAVL3, NSUN6, CHERP, EIF2AK1, PPIL4, ZNFX1, NKRF, RPL18A, BCLAF1, PABPC1L2A, EIF3D, AGO1, SAFB, EIF4G1, SLTM, NAT10, RPLP0, MRPL23, RARS1, RNASE10, SMG8, SMG9, PAIP2, CTU2, RO60, EIF3I, RRP12, HNRNPH3, MRPS34, AARS1, SRP72, CSTF2T, PPIE, SNRPG, RPL10A, HNRNPK, EIF1AY, EIF5AL1, GNL3L, RAVER1, APOBEC3G, LSM14A, RPL21, NOP10, NGDN, NOL11, MRPS33, RNASEH1, MRRF, MRM2, SCAF8, RPL36A, XAB2, RPL27A, RBM41, ANKHD1, MRPS6, PHF5A, RPS24, GEMIN8, MRPL52, TRNT1, TRIM56, CRNKL1, G3BP1, SRP54, METTL3, SFSWAP, EIF4G3, RBMXL3, UBAP2L, TAF15, PRIM1, SIDT2
Column: Table_3.XLSX-Supplementary_Table_3-Unnamed_1
Caption: We analyzed the expression profiles of 1,542 human RBPs (**Supplementary Table 3**)  The list of 1,542 RBP genes  Click here for additional data file

Genes (1474): XPOT, PNO1, TDRD7, RNASEH2B, KHDC1, AGO2, RPS24, MRPL13, EIF3A, TRMT61A, RPS4X, L1TD1, MAEL, SUPT6H, UNKL, TSNAX, TARBP1, POP1, GFM1, PRPF8, ELAVL2, EIF5A2, EIF2AK1, DHX34, USP39, RPP40, STRBP, RBM28, ZRSR2, RBMXL3, ELAC2, PRPF31, EXOSC10, ZMAT5, MKRN1, FASTKD1, ELAVL4, TRNAU1AP, NUDT16, MRPL53, NCBP3, TFIP11, SLC4A1AP, MRPS22, SCAF4, RPL3L, RPS27, RBMY1A1, SUPV3L1, MRPS17, INTS6L, RRP8, CWC22, BOLL, RBMY1D, MTO1, DHX33, HELZ, CSDC2, RPS2, CSTF2, RPUSD1, RBFOX1, IFIT2, GEMIN2, MSI1, APEX1, UTP6, RPUSD4, LIN28A, EIF1AX, RPL23, DUS3L, BZW1, SYF2, ERI3, U2AF1, TRMT10A, SNRNP25, SUGP1, ZC3H3, NCBP2L, UPF1, NXF2B, MRPL54, MOV10, CPSF7, AGO4, MRPL43, TNRC6B, PPIL4, EIF4A3, MRPL18, EIF1AD, NUP42, POLR2A, TFB1M, RSL24D1, DHX40, TLR3, RBM45, SRSF5, PUS7L, FARSA, MRPS27, TRA2B, RNPC3, CMSS1, TRIM21, RPS19BP1, PRPF19, SNUPN, ZCCHC8, LSM14B, NOC3L, POLR2L, FASTKD4, ZRANB2, HELZ2, MRPS6, SNRPA, EIF3K, DYNC1H1, PUS10, STAU1, GLE1, PUF60, CMTR1, WDR4, THOC2, RARS2, PCBP3, UTP14A, IPO13, POLR2K, RNF17, SARS2, MRPL19, AGO1, GNL3L, MSI2, EIF2D, RPL5, DIS3, WDR3, MTIF2, ETF1, LSM12, PAN3, PINX1, MRPL21, DQX1, RBMXL1, METTL2A, MRPS18A, SND1, MKRN3, SRRM4, TSR3, RBPMS2, NOL3, SRP54, PIN4, RPL9, SHQ1, DDX55, PPAN, SRPRA, RTCA, POLR2B, PARK7, TSEN34, DDX46, CWC27, CWF19L1, DDX27, TDRD12, DUSP11, WDR46, RPF2, SF3B4, FXR2, TEP1, SECISBP2, RP9, MOV10L1, TOP1, SRFBP1, INTS6, FMC1-LUC7L2, CNOT6, GNL2, POLR1E, RIOK2, EIF5B, SMAD7, WARS2, TXNL4A, GTPBP2, TARS3, RPS6, UTP3, HNRNPLL, DDX4, PTRH1, CAVIN1, SFSWAP, RNASE10, EEF2, EIF3J, EIF4E3, MRPL58, API5, FAU, RBMY1E, MRPS26, ZNF768, INTS9, TSFM, SMG9, ATXN2, POLDIP3, SIDT2, RPS27L, RBM19, ZNF385A, AUH, RNASE4, CARS2, AKAP1, RANBP17, IFIT1B, BRIX1, LUC7L, BYSL, EFTUD2, SLBP, ENDOG, HNRNPAB, EIF5AL1, TRMT13, RNASE11, RBM33, RNASEH2A, DDX39A, RNH1, KHDRBS1, LSM3, METTL5, PDCD11, NAF1, SAFB2, SLIRP, NFX1, ZNF346, RTF1, PRPF40B, YTHDF3, MCTS1, PATL1, TSEN54, MRPS11, EEF1G, INTS7, SMAD5, NUDT16L1, BRCA1, CELF6, PNPT1, NOB1, SF3B1, RAVER1, HEXIM1, RPS20, MRPS16, CPEB3, GEMIN6, SMG1, EIF2S3B, RPL26, UBA52, RBM41, MBNL3, GUF1, DDX18, METTL14, RPL31, PPIL3, ADARB1, STN1, TRMT11, PARN, MRPL1, MRPL2, DHX29, SART3, EIF4ENIF1, GTPBP1, RPSA, ADAD1, CNP, PCF11, PDCD4, SYMPK, CPSF6, EIF4G2, TRPT1, INTS2, LARP1B, SWT1, ZC3HAV1, DHX32, SETD1B, LRRFIP1, NSUN3, EIF4B, RBM47, RRP9, KPNB1, RBM14, AK6, CALR3, MRPL41, CHERP, PLRG1, CCNT1, EIF3G, EFL1, CLP1, IREB2, SNRNP40, ELAC1, NOVA1, SF1, EIF5A, CNOT11, LARP1, TRIM56, TDRD9, N4BP1, HEXIM2, G3BP2, MTRF1, TYW2, MKRN2, PQBP1, MVP, MRPS9, RPLP1, SF3A3, TTF2, DGCR8, RPS29, SSB, DIMT1, FBL, LUC7L3, SECISBP2L, EXOSC8, ADAT1, KHDRBS2, RBM25, RBM34, RBBP6, PTBP1, SBDS, CPEB2, MIF4GD, EIF2AK2, UTP20, HENMT1, TRMT1L, EEF1E1, ALYREF, DUS4L, QRSL1, CAPRIN2, TEFM, HNRNPA3, IPO9, ENDOV, SNW1, MRTO4, ANKRD17, THG1L, SYNCRIP, RPL32, PIH1D1, MRPL10, DZIP1, NXF3, HNRNPUL1, SNU13, ENOX1, ATXN1, LSM6, TNRC6A, KARS1, RRS1, ZC3H12C, SRPK2, UTP23, ZFP36L2, SMAD1, ADAT2, FUBP1, SMG7, IMP3, MRPL49, LSM5, LARS1, MSL3, TRMT112, EDC3, ZC3H15, IPO7, VARS2, DICER1, SUZ12, YBX2, SRSF9, RPS19, MRPL38, FTO, RBM5, RNASEK, DYNLL1, PABPC5, RPL12, SKIC8, RBM12, EIF2B4, RPL21, STAU2, DNTTIP2, DAZAP1, GRWD1, TUT1, RAVER2, PABPN1L, DDX21, WBP4, RBM48, TRDMT1, CPSF4L, FASTKD5, INTS12, RPS26, DCAF13, NOM1, RSL1D1, EIF3CL, YBX3, DCPS, MRPS33, EIF3E, POLR1G, ISG20L2, SRSF6, APOBEC1, DHX57, FARS2, RPS8, SETD1A, SNRNP27, ZNHIT6, CHTOP, ZNF326, PABPC3, RAMAC, TUFM, TCOF1, MRPS30, SRRM1, DENR, ARL6IP4, MRPL55, NOVA2, ZNF239, APOBEC3F, CSTF1, APOBEC2, MTPAP, MTERF4, HNRNPC, RPL38, DHX35, ILF3, SNRPC, NOL11, DHX8, ALKBH8, TARS2, EXOSC4, MRPL42, RNPS1, NOL9, LONP1, XAB2, MRPL48, SMAD6, APOBEC3G, AKAP8L, MRPL12, NYNRIN, MRRF, ILF2, CLK1, RPL41, ZNF638, ERN1, UPF2, NXF1, MRPL37, THUMPD3, UBA1, PAIP1, SSU72, NOP56, MRPL40, GFM2, IMP4, CDK9, TSN, ERI2, RALYL, DNAJC21, SLU7, NANOS1, EIF4E1B, ABCE1, ZC3H14, FAM120A, NCBP1, DHX9, HNRNPH2, RPL22L1, IGF2BP2, YTHDF2, RPL34, SRBD1, MYEF2, CASC3, BUD13, DIS3L, HABP4, PCBP1, DNAAF6, DHX15, CRNKL1, XPO7, INTS8, EEF1A1, GSPT1, NXT2, RPL10L, RSRC1, EIF2AK3, UTP11, EIF4A1, SNRPF, SPATS2L, SUGP2, RBM46, DDX20, INTS3, NGDN, RNASE2, SUB1, ZCCHC9, AARS1, DEK, DDX60, POP7, REXO5, WDR43, MRPL3, RPS7, MRPS23, ZNF473, CPSF4, RRP12, NPM3, RPS4Y1, SMG6, RPS11, EIF4E, TARBP2, TRMT10B, POLR2E, NANOS2, TRMT2A, MAGOH, SNRNP70, MRPL23, ANG, EEF1A2, MRPL35, SF3B5, IFIT1, RPUSD2, SMG5, TRIM71, RIOK3, TYW5, RCL1, EEF1B2, CLK3, PIWIL2, EIF3I, PPARGC1B, REXO1, SPOUT1, LAS1L, CNOT6L, PSTK, SAFB, MRPL52, RPS25, NOA1, POLR2F, SEPSECS, SF3A2, SRSF11, MAGOHB, UBTF, XRN2, U2AF2, PUS1, ZFP36L1, KGD4, PUSL1, EIF2AK4, RRP7A, MRPL57, NARS2, DDX54, ZC3H13, SRP19, PRKRA, FAM120C, PRPF4, RBMY1F, PPIH, TSR1, KHDRBS3, ZCCHC7, OAS3, C1D, THOC6, HNRNPUL2, SLTM, PDCD7, HNRNPA1L2, FASTKD3, EXO1, KRR1, CELF3, RBMS2, MAK16, ZMAT2, HARS2, PRPF6, BOP1, TRUB1, ADARB2, TRIM25, R3HDM2, RIOK1, SNRNP48, IFIT5, PRPF38B, UBAP2L, MRPL15, PRPF18, PSPC1, TRIT1, RPS9, RBM44, TRNT1, POLR2D, RPL19, GARS1, NOP58, KAT8, RPP30, PTGES3L-AARSD1, TDRD3, APOBEC3H, YARS1, MBNL1, DDX19A, AEN, PRKDC, ARHGEF28, SRP72, AZGP1, XRN1, WDR12, AGO3, LSM4, MRPL39, IFIT3, PUM3, PHF5A, RPL18, ZC3H11A, THUMPD2, DDX50, RPS3A, PTBP2, PTCD1, TCERG1, CDK5RAP1, TRUB2, DDX49, TNPO3, RPL36AL, RO60, RBM18, STRAP, METTL25B, NUTF2, FBLL1, PRDX1, PNRC2, SETX, APTX, ELAVL1, CAPRIN1, EIF2S3, THOC1, RBMS3, RBM39, PAPOLG, DARS2, TSEN15, RTCB, HNRNPH3, NSUN7, ANGEL2, POLR2J, DUS1L, ISY1, RBM4, RBMY1J, NOCT, RBM7, RPP25, PARP4, AARSD1, MRPL51, RBMX2, PYM1, EXOSC9, LARS2, TENT4B, PARP12, UTP14C, TFB2M, SCAF8, WDR5, RIGI, HNRNPA2B1, PEG10, TSEN2, PHRF1, SRP14, NSRP1, PWP2, CCNT2, HNRNPD, LSM11, RPP25L, RBM42, REPIN1, NUDT21, EEF1D, LSM8, TOP3B, ZCCHC17, SMG8, PARS2, GCFC2, TRMT2B, SNRNP35, MRPS7, RBM15, PA2G4, PUS7, ZC3H18, MRPL16, SAMD4A, GEMIN7, UNK, BMS1, SNRPD2, NOP16, THOC3, RPL4, TARDBP, RPL8, RBM26, ESS2, NUP153, NSUN5, SAP18, PARP1, GATB, NAT10, SCAF11, ZCCHC24, PAPOLA, CELF1, DDX28, ABT1, ZFC3H1, MTRF1L, EIF2S2, TSLIG3A, MRPL33, DNAAF2, BCDIN3D, LSM10, THRAP3, CARHSP1, NSA2, RPL37, PRPF39, DHX36, RUVBL1, HNRNPCL1, DUS2, CIRBP, IARS1, BCLAF3, RNF113B, MEX3D, NOP9, POLR2I, SNRPA1, ANKHD1, RBM3, RPL13A, URB1, NOLC1, EIF3C, ATXN2L, UHMK1, MRPS15, PRPF40A, NOL8, SRP9, EEF2K, A1CF, LSM7, EIF3M, MRPL9, SF3B2, NOC2L, CARS1, TENT2, MRPL24, RPS15, MRPS28, CNOT3, PURA, RBMXL2, QTRT2, MRPL4, R3HCC1L, CNOT1, ZFP36, CSDE1, SNRPB, MRPL44, NIFK, MRPS12, DHX30, YTHDF1, RC3H1, MTREX, PABPC4, DDX59, RBM6, ASCC1, PCBP4, MEX3A, RPS17, UBAP2, ZFR, NPM1, LSG1, RBM22, U2AF1L4, GPATCH4, RNASE6, CELF2, MRPL22, DHX38, MRPS31, ALKBH1, DCP1B, XRCC6, DNMT1, EIF1, MRPL11, QKI, SRSF3, NOL10, ADAR, EIF3H, HBS1L, RPS10, TOE1, SRSF12, MARF1, TIA1, SF3A1, RTL3, RPL3, TSR2, RBM27, PURG, DDX25, NHP2, TRMT6, ACO1, CPSF3, GTPBP4, CCAR1, SMNDC1, FIP1L1, RPL39, ZFR2, ZCCHC2, RPLP0, LRRC47, SNRPE, ZNFX1, AFF4, RNASE1, PUS3, MRPL17, IPO5, RAE1, ERI1, IPO4, NUCLEOLIN, PDE12, DAZ3, CLK4, TNPO2, HNRNPL, GTF2F1, EXOSC7, ISG20, USP10, RNASE12, CSTF2T, AKAP17A, NSUN4, ZNF106, RPL26L1, CWF19L2, MPHOSPH10, LRPPRC, PIWIL4, RPL37A, RNASEL, BAZ2A, INTS5, POLR2H, ESRP1, EIF4G1, EZH2, NOL7, ZCCHC13, DDX1, PRP4K, SRA1, EIF3L, MPHOSPH6, FTSJ3, MRPL47, MEPCE, CDC40, PNN, RRBP1, RPS15A, RBM12B, TDRD6, ZCCHC14, APOBEC4, RNASE9, EXOSC3, RPL28, TDRD10, FARSB, EEFSEC, RPP14, G3BP1, RPS14, DAZL, SIDT1, RNASE3, FXR1, UPF3B, POP4, TDRD15, IGF2BP3, EIF2A, RALY, PIWIL3, PABPC1L, TRMU, TLR7, CNOT7, RC3H2, DDX17, LARP7, DNAJC17, EWSR1, PTRHD1, TDRD1, MRM2, ZNF598, ZC3HAV1L, PLD6, RPL11, TGS1, MRPL28, FYTTD1, RPL27A, PURB, CSTF3, EXOSC6, DROSHA, TSLIG3C, CNOT10, RAN, DKC1, DDX31, EEF1AKMT2, ESRP2, SART1, ZC3H8, U2SURP, RPL13, POLR2G, SMAD2, THUMPD1, EIF2S1, ZC3H7A, RPS13, RANBP2, EIF2B5, RBMY1B, RPL18A, CALR, AIMP1, MTFMT, DDX10, RNMT, SNRPG, HNRNPA1, RPL24, FAM120B, WARS1, DDX42, SF3B6, NMD3, PRPF38A, INTS4, TNPO1, RBPMS, SCAF1, DRG2, CCDC59, EXOSC1, INTS10, CRYZ, MRPS18C, MEX3C, HNRNPA0, RPL30, DDX3Y, EXOSC5, FASTKD2, DHX37, ENDOU, NOP10, PCBP2, SPEN, PABPC1, METTL2B, DCP2, METTL3, AAR2, OAS2, CCAR2, DDX60L, RRP15, MRPL14, MRPL32, CLK2, PAN2, EPRS1, LCMT2, RPS16, ZC3H12B, SREK1, EIF1AY, RPL39L, CEBPZ, MBNL2, SMAD9, URB2, CCDC86, TERT, AKAP8, PIWIL1, TLR8, CNBP, PTCD3, IGF2BP1, INTS11, ZNF622, RBM4B, RBFOX2, TRA2A, RANBP6, EIF2B3, SARNP, DND1, RBM43, CACTIN, ZCRB1, HNRNPM, TYW3, RPL10, RPS27A, XPO6, BICC1, BAZ2B, SFPQ, R3HCC1, TIPARP, CELF5, JAKMIP1, EIF4A2, PATL2, INTS1, CTIF, RPL10A, UPF3A, PTBP3, ZC3H7B, AFF3, SNRNP200, RPL23A, DDX56, NPM2, RNASE8, SMAD4, MRPL50, RBMX, TRMT10C, DAZ4, PSMA1, PTCD2, PNLDC1, WDR36, MRPL30, THOC5, TRMT1, NONO, SNIP1, RPL17, EIF2B1, IPO11, SERBP1, RPL7, TXNL4B, HNRNPR, ADAD2, TBL3, AQR, SRP68, METTL1, GNL3, ZC3H12A, EARS2, OASL, SON, MTHFSD, YARS2, ZGPAT, DNMT3B, SMN2, RPS3, MARS1, PAIP2B, C11orf68, MRPS24, HNRNPDL, PSIP1, CPSF1, NOP53, YRDC, YTHDC2, SRRM2, YBX1, EIF4E2, FASTK, PUM1, ESF1, NANOS3, WDR83, TRMT5, EIF1B, PUM2, IGHMBP2, MRM3, NKRF, CNOT4, FMR1, RPS21, SARS1, EIF5, DAZ2, ZMAT3, XPO1, MRPL20, RBM38, PAPOLB, RBM20, OAS1, REXO4, RNASE7, NCBP2, ZC3HC1, HINT3, MRPL34, ERAL1, NUFIP1, RPL35, CTU1, PTRH2, GEMIN5, PPP1R8, RPUSD3, ACIN1, NOP14, RPL14, GPATCH8, MECP2, POLR2J2, ELAVL3, RRP1, TENT4A, SRSF7, MRPL36, DDX47, TUT4, TST, HTATSF1, PTGES3, PABPC4L, DDX41, RNASE13, SMAD3, DDX51, TDRD5, TUT7, ZNF579, PPWD1, PPIE, BCLAF1, FUS, DZIP3, RBM24, XPO5, RNF113A, RPS28, LIN28B, CNOT9, NR0B1, RNGTT, RRP1B, ATXN1L, WRAP53, ASH1L, SUPT5H, MTIF3, RBM10, ZC3H12D, DARS1, QTRT1, EIF2B2, RARS1, GEMIN4, RPL7L1, NSUN6, EIF6, RRP36, PELO, RPS23, CDC5L, RBM17, HNRNPH1, CD2BP2, HNRNPF, GTF3A, TRMT61B, ANGEL1, TDRKH, USB1, MEX3B, ERN2, IPO8, PABPN1, HNRNPU, DZIP1L, DBR1, GAR1, SRRT, AIMP2, GTPBP10, RNASEH1, PAIP2, HDLBP, TYW1, ZC3H10, KHSRP, XPO4, FCF1, NOC4L, RBM23, SRSF2, MRPS10, SUPT4H1, EXOSC2, RBMS1, MRPS2, TPR, PPARGC1A, PRORP, SNRPN, RPL35A, RPL29, GEMIN8, RPF1, RPLP2, MRPL46, RPS5, SNRPD3, RPL27, NXT1, MRPS14, DDX24, KIN, EIF3D, SMN1, DIS3L2, MATR3, EBNA1BP2, ZC3H4, R3HDM1, UTP15, DDX3X, ZC3H6, KHNYN, GPATCH1, RPL6, NSUN2, CPEB4, DALRD3, AFF1, RPL36, DDX43, POLRMT, PPRC1, BZW2, CELF4, MTRFR, TIAL1, EXOG, SNRPD1, GATC, RNASET2, MAZ, TRMT44, AGFG1, RPL15, LRRFIP2, HNRNPK, DDX53, IFIH1, RPL22, HARS1, DAP3, EIF4G3, TSLIG3B, SF3B3, URM1, C1QBP, TARS1, RPP38, LARP4B, CPEB1, CLASRP, MRPS34, NAA38, EED, CNOT8, DAZ1, CPSF2, SAMD4B, EIF3B, PHAX, IARS2, SRSF1, MRPS35, NARS1, ENOX2, PRIM1, NOL6, SPATS2, RPS12, LARP6, TFAM, LSM1, RUVBL2, RIDA, MRPS5, CANX, DDX23, DRG1, GAPDH, GTPBP3, MRPL27, QARS1, SRSF4, CNOT2, GRSF1, TENT5A, UTP18, NUFIP2, ALKBH5, REXO2, RBM11, RNASEH2C, THOC7, FUBP3, PSMA6, SNRPB2, BARD1, AARS2, MRPS25, MARS2, CMTR2, HEATR1, NOP2, SETD7, NIP7, CTU2, TNRC6C, EDC4, SAMHD1, POP5, PES1, LARP4, ADAT3
Column: Table_3.XLSX-Supplementary_Table_3-Unnamed_3
Caption: We analyzed the expression profiles of 1,542 human RBPs (**Supplementary Table 3**)  The list of 1,542 RBP genes  Click here for additional data file

Paper: PMC7831273
